Paper: PMC4850129
Source: Rummagene, which extracts columns of genes from supplementary tables. Genes are given as human symbols even where the study used another organism, and not in the table's order.

Column: cbm-13-1-68.nxml--Gene
Caption: **Table 1**  The invented kit contains protein mutation locus of 13 genesEGFRKRASALKFGFR1FGFR2FGFR3PIK3CABRAFPTENMETAKT1ERBB2STK11
Genes (13): AKT1, ALK, PIK3CA, EGFR, PTEN, BRAF, FGFR1, MET, STK11, FGFR3, ERBB2, FGFR2, KRAS
